Paper: PMC4099518
Source: Rummagene, which extracts columns of genes from supplementary tables. Genes are given as human symbols even where the study used another organism, and not in the table's order.

Column: main.nxml--Experimental_series
Caption: Supplementary Table S3, and Fig. 3A were tested with Wilcoxon rank test. Data in **Table 2**  Relative mRNA levels in SN DA neurons from controls and PD brains, without and with mathematical adjustment for RIN and age. Relative mRNA levels (mean ± SEM, determined via RT-qPCR) in individual SN DA neurons from PD brains compared with those from controls (given as pg-equivalents of standard SN cDNA per neuron), without and after adjustment for age- and RIN-influenceCTRRandom 1aSNCATHUCHL1Random 2VMAT2Random 3SNCA112Random 4NURR1miScript 5PITX3
Genes (7): SNCA, UCHL1, SLC18A2, TH, PITX3, NR4A2, CALCR
